Paper: PMC8590378
Gene lists read by software from the paper's tables and supplementary files (Rummagene). Names were converted to human gene symbols, whatever the organism studied; row order is not kept.

Column: 11689_2021_Article_9403.nxml--Phenotype
Caption: The results of the rare variant analyses are shown in Table **3**  Results of the rare variant analysesGeneNOP9KMT2DRORBABCC13NDST4FAT3CMIPPALB2SCN9AMUC6NFXL1OXR1ATP2C2SETBP1CNTNAP2
Genes (14): ATP2C2 CMIP CNTNAP2 FAT3 KMT2D MUC6 NDST4 NFXL1 NOP9 OXR1 PALB2 RORB SCN9A SETBP1
